Paper: PMC5356276
Source: Rummagene, which extracts columns of genes from supplementary tables. Genes are given as human symbols even where the study used another organism, and not in the table's order.

Column: 12957_2017_Article_1127.nxml--Gene_symbol
Caption: PPI network of identified DEGs, including 43 up-regulated genes and 54 down-regulated genes (Fig. **2**)  Hub genes and their related DEMsTOP2AFOSTK1CDC20ESR1CCNB2CXCL12FOXO1HMMRVWFACSM3COL4A1ZIC2RFC4TXNRD1GNAO1CYP3A4RAP2A
Genes (18): VWF, HMMR, COL4A1, CYP3A4, RAP2A, TXNRD1, CXCL12, ESR1, FOXO1, GNAO1, TK1, ACSM3, CCNB2, ZIC2, CDC20, RFC4, FOS, TOP2A

Column: 12957_2017_1127_MOESM3_ESM.docx-0-Gene_Symbol
Genes (375): NCAPG, IFI27, MT2A, WNK4, CELSR3, ADH4, TKT, ESM1, MT1F, FTCD, DNAJC12, C17orf58, INMT, NPC1, CCT3, EVC2, GPT, SCGN, GLYAT, DLC1, RPLP0, NR4A2, AP1M2, PSMD4, MMP11, COX7B2, TCIM, CD163L1, C8orf33, ADH6, ALDH3A1, SRXN1, MDK, AZGP1, TOMM40L, CTHRC1, NQO1, TLCD1, ERICH5, PODXL, STAB2, CHST4, ACSM3, OLFML2B, MT1E, CSRNP1, OGDHL, AVPI1, GADD45G, BLVRA, MCM2, GGH, IRX3, CD24, PSAT1, EGR1, GPX2, FOXO1, PLVAP, EPB41L4B, MELK, NUSAP1, DDX39A, UBE2C, CTH, SIPA1L2, SERPINE2, ADAMTSL2, SACK1D, EPDR1, AADAT, STARD5, BOP1, ASPM, PDK4, MT1X, DNASE1L3, KDM8, ANKRD29, ERRFI1, CYP39A1, SLCO2A1, GNMT, ILF2, TAT, LRRC1, NOCT, GSTA2, GLA, MAP2K1, THY1, CXCL10, PTH1R, FCN3, FBP1, FXYD1, FABP4, CYP1A2, MCM3, ANGPTL6, ZNF786, LCAT, CSRP2, SORL1, LGALS4, CLRN3, SLC25A47, MARCO, KLKB1, SHBG, APOA5, ATF5, PNPLA7, KDELR3, PCLAF, RPL15, ATF3, ASPG, TP53I3, SLC9D1, BCHE, PTGS2, CRHBP, SEZ6L2, ZG16, CDC20, LAMC1, S100P, ACADS, ESR1, ARHGAP10, CCNB2, FAM13A, PEMT, CYP2C8, ABCA8, CSAG2, RND3, SLC38A1, ZIC2, SACK1H, CXCL14, MARCKS, CETP, DPT, IGSF3, RPS7, CYP3A4, SKAP1, HBB, ATOH8, RAP2A, PHGDH, MASP1, XAGE1A, MAT1A, KBTBD11, CCL14, XAGE1B, HBA2, OIT3, COLEC11, STEAP3, NAT2, ID1, CLEC1B, RRS1, RFXANK, GCDH, SPARCL1, FGGY, AURKA, COL5A2, LECT2, RCL1, GPC3, GNAO1, MT1H, FST, SLCO1B3, SLC22A10, SCPEP1, MT1G, ANXA10, LAPTM4B, ENPP2, SQSTM1, SQLE, S100A10, CYP4A11, TACSTD2, CCN1, SPINK1, CDHR2, RPL29, SLC26A6, PBK, ACTG2, IGFBP3, LYZ, RAD51, BAIAP2L2, ADH1C, GPAA1, RGS5, CAMK2B, DHRS2, GBP2, IL32, IGF2BP3, TK1, PRC1, ADGRG7, EXOC3L4, PEG10, ENTREP3, IGFALS, UGT1A6, C9orf152, PEX11G, CLTRN, CCNE2, NME1, VWF, MAGEC2, BIRC3, GBA3, TGM3, RFX5, PGLYRP2, C9, ECHS1, CDC45, MYOM2, KCNN2, HOGA1, ADH1B, PROZ, NDRG2, CLDN15, OIP5, CKS2, BRSK1, CYP2E1, TXNRD1, PZP, FABP5, CTNNA1, AKR1C3, CCDC34, SPP2, TUBA1C, MNS1, SOCS2, SPP1, ZGPAT, CDCA5, LY6E, SLC22A1, COL15A1, IL1RAP, PANK1, SGCE, H4C8, AFM, CXCL12, PEA15, CYP2C9, OXT, MT1A, RFC4, CCL15, NPW, PKM, C7, RCAN1, GPT2, EEF1A2, PLAAT3, PCK1, UGT2B10, FOS, GSTZ1, WASHC5, CYP2C19, SERPINA11, SF3B4, CD34, ENO3, SRD5A2, LYVE1, F9, PHLDA1, ACSL4, FOSB, CNDP1, TRIB1, KMO, TMEM45B, SLC52A2, PALLD, LAMA3, ANKRD37, CPEB3, ATP6V1C1, ANXA2, HKDC1, HSD17B13, IDO2, HAMP, CYP3A43, IGFBP1, AKR1B15, SLC22A11, GSTA4, TFRC, MTMR11, COL4A1, MAGEA1, GMNN, KIFC1, UBD, P4HA2, GCNT3, CA12, SRPX, DBH, ZFP36, COL8A1, TOP2A, CABYR, SSUH2, HGFAC, NSMCE2, GHR, CDKN3, ASS1, PAMR1, LY96, GADD45B, LIPC, NNMT, DCN, HBA1, CAP2, CCL20, HAO2, CLEC4G, PPARGC1A, ALDH6A1, LHX3, MFAP4, MCM4, APOF, SLC1A3, CENPM, AKR1B10, FCN2, ECM1, BOLA2, CKAP2L, RACGAP1, TRPM8, PTTG1, SSR2, CXCL2, VIPR1, SLC7A2, COL4A2, HMMR, CYP26A1, TTC36, RDH5, ACACB, NRCAM
